Paper: PMC6852510
Gene lists read by software from the paper's tables and supplementary files (Rummagene). Names were converted to human gene symbols, whatever the organism studied; row order is not kept.

Column: OBR-20-1299.nxml--Unnamed_1
Caption: The results presented below are summarized in Table **1**  General characteristics of included studies–CYP1A2CYP2C19CYP2D6CYP3AUGT2B7P‐gp
Genes (5): CYP1A2, CYP2C19, CYP3A4, UGT2B7, CYP2D6
